Paper: PMC12085859
Gene lists read by software from the paper's tables and supplementary files (Rummagene). Names were converted to human gene symbols, whatever the organism studied; row order is not kept.

Column: 40246_2025_763_MOESM1_ESM.pdf-7-Annotated_gene
Genes (27): SPSB1, MOB3C, RBP7, LGR6, EPS8L3, RERE, DNAI3, ENO1, C1orf105, CALML6, DDAH1, CNTNAP5, TPRG1L, NPHP4, SEMA4A, CREG1, RABGAP1L, NEK7, PRKCZ, ABHD6, RGS13, AHDC1, LZTFL1, GNB1, GLIS1, LUZP1, C1orf159

Column: 40246_2025_763_MOESM1_ESM.pdf-9-Unnamed_1
Genes (13): IRAG1, TMEM88, S100A13, KCNIP3, PIGB, ZNF577, FHIT, ANXA2R, MAP3K13, KCNAB2, RSPH9, ESR1, OXT
